Paper: PMC8727894
Gene lists read by software from the paper's tables and supplementary files (Rummagene). Names were converted to human gene symbols, whatever the organism studied; row order is not kept.

Column: mmc1.docx-0-Gene_Symbol
Caption: Multimedia component 1
Genes (90): OTUD7A, OTUD6B, USP16, VCPIP1, USP8, UBL4A, UEVLD, USPL1, USP21, USP20, MYSM1, ZRANB1, UBTD1, ATXN3, USP9X, FBXO7, USP32, USP10, USP43, STAMBPL1, PRPF8, USP45, USP53, PSMD14, PAN2, USP22, USP40, JOSD1, USP48, USP44, USP9Y, USP54, OTUD7B, OTUD1, USP34, OTUB1, COPS5, USP18, USP6, USP42, JOSD2, USP28, USP33, UBR1, CYLD, TNFAIP3, MPND, USP13, UBTD2, USP37, BAP1, USP24, USP36, UBL5, STAMBP, USP30, USP5, USP4, USP3, OTUD4, USP49, OTUD5, UBL3, USP51, USP15, USP12, UCHL3, USP31, USP39, SENP2, UCHL1, PARP11, USP47, UCK2, USP46, USP35, USP2, OTUB2, USP19, USP25, UFD1, FBXO8, USP1, USP11, USP38, YOD1, UCHL5, BRCC3, USP14, USP7
